Gene lists read by software from the paper's tables and supplementary files (Rummagene). Names were converted to human gene symbols, whatever the organism studied; row order is not kept.

Genes (579): TUBA1C PDP1 GNA15 CCR7 SERPINA1 C1orf226 SLC5A8 CD48 KRT14 TNFRSF17 WNT11 SFPQ TPH1 VIT EPB41L4B KRTCAP3 MTRF1L CD79A HLA-DQB2 MSANTD4 MRPL16 GZMA CYB561 GRHPR CD69 RPGRIP1L RAD51 ESRP1 CHGA AFDN ATF7IP2 RCL1 EGR3 OSGEP KRT17 RIOX2 FIG4 CYP24A1 IL27RA LAPTM4B CBX3 PLAAT4 CSKMT DOK7 DLG3 SLC35A2 RTL8B GDI1 GDPGP1 NEFH AMD1 HLCS FCMR RPS9 PTK2 HSD17B8 IRF4 RGS2 SLC8B1 NXNL2 CR2 MAGT1 KRT6B RPS29 ZNF765 TFF1 CEL LAMTOR4 DDB2 ENDOV GTF2IRD2B GBP2 BRIX1 TM2D2 CD2 UNC50 CCDC125 SNX22 VTA1 ZDHHC9 PSME2 PAQR8 MRPL13 FOXJ1 CUL9 ZNF385B CA3 ACYP1 BTG1 ARHGEF1 ARFGEF3 GNAI2 CCT4 CXCL9 INO80B IFI35 CFB PMPCB CD5 CXCL1 C8orf76 FBXO27 RGL3 DHRS12 APOL3 UBA7 MORN3 PSPH C17orf107 AP1S2 PHGR1 RTN4IP1 S1PR4 STARD10 LIMCH1 TMEM60 TXLNA CST1 NR4A3 TRIM45 KRT5 MGAT4A ULBP2 SNRK NDUFA5 MAFF PLPP2 COPZ1 SKAP1 PERP RILP TCP1 GGCT MS4A1 CD52 POLR3GL RABGAP1 ZNF468 RPS18 ENC1 CD247 ACBD5 NFKBIA DEF6 TRIM47 FHL3 DIPK1A BAHD1 BCLAF1 CEBPD GLUL C8orf33 FBL ZFHX3 SERPINA3 PDSS2 WIPF3 CCL19 TRIM17 ING2 CCDC74A SHMT2 PLXNB3 MAGOH TNIP1 PLA2G4A ZMYND8 ITGA10 PTPN3 BCL3 SEC63 GIMAP2 KRT15 MORC4 CPPED1 XPNPEP3 DAXX DRC3 ENOSF1 CCDC28B SAV1 MARS1 HLA-DOB SCRN1 ACAA1 ZSWIM3 MORF4L2 NKAP TLN2 SLC16A2 SOCS3 CYBA GPR171 TRAPPC12 IGLL5 DOP1B SPINT1 C1RL CXCL2 SNRNP48 TIPARP KLHL26 TMEM65 TNFAIP8 PLIN5 KYAT3 CCT6A CD3E KLHDC7B GSTK1 MCTS1 PNRC2 MAP2K6 GARS1 ATP6AP1 RAB39B ERF ADHFE1 GZMK SCARB2 WDR55 NCS1 YWHAB REC8 PLGRKT CYP27A1 HPDL TTC22 ADAM9 GRHL2 RAB2A STAT4 ABHD12 ANXA4 PLAT C14orf93 VMA22 TIMM9 XRCC4 SPINK8 GSTZ1 CLEC3A CDK14 TOX C19orf47 TMEM156 MYBPC1 SPN DIRAS3 POLR1E LAMB3 DHRS7 EEF1B2 TMEM192 PRRC1 EPRS1 S1PR3 XIAP PSME1 WLS DPP9 INPP5A NDUFAF4 IQSEC1 SPOCK2 NFKBIE EPHB4 DECR1 NEK10 NAB2 CCDC127 SIAH2 PCMT1 PHF7 HSP90AA1 NDUFS1 JUND APOD TTC23 IFRD2 TTC39C SCUBE2 FKBP14 ZNF586 CISD1 SBDS TIMM8A DHX58 MYD88 TAPBPL IL33 TRMT2B SH2D1A GSTT2B TUBA3D SHFL ZNF516 TMEM229B PTGES3 BIRC3 IKZF1 EGR2 MMGT1 BEX1 TP53I11 SUSD3 MITD1 ZNF688 SORBS1 ICAM1 CBR1 SEC14L2 PARD6A GPR107 NME3 FUT3 CDHR3 PIGR STC2 ATG4A BMP6 MFSD6L RHBDL1 ZNF485 VHL KRT80 KDM4B HHEX OCRL FAM117A CD274 NFKBID RPL27A BST2 SELL TMBIM6 C1orf53 PCP2 SDK2 CLIC6 STXBP5 MAL2 JCHAIN APOBEC3D ADPRH MATK COL17A1 TP63 SPDYE3 TPD52 CST7 MTSS2 PXDNL BTG2 PNKP MNMIP1 ETFRF1 MVP SLAMF6 MYO15B ARMC1 WWOX ARID1B CYP4F11 ZNF548 SUV39H2 EMC2 YTHDF1 TPT1 MED17 BTBD6 HNRNPA1L2 SKP1 STK39 RACGAP1 XG C1GALT1C1 PEX10 POU2AF1 PRKAB2 RBMXL1 TTYH1 PARP3 IRF2 CCDC69 TCN1 SETD7 YIPF5 TAGLN2 SLC28A3 GPR27 CTSW DIP2B VDAC1 NPY5R ALKBH2 ZNF512 PGK1 OLFM4 FAM3D SPDYC LTA4H DERL1 C4BPA SGK3 RELB GSTO1 SLC35B2 SDC1 YBEY WDR89 QPRT NALF2 TBL1X ZNF326 ARL14EP PELO TSPYL5 CD3D ZMYM6 TMED3 ZNF671 TFPI2 EVA1B CCDC24 MZT2A BARX1 DOC2B STAT5A MIA CBX7 LRRC23 SFTPD ARFGEF1 NUP43 TNFRSF14 KLRB1 RFX3 GSAP IL3RA STEEP1 TIMM17A ERCC6L PPM1L RAB27A RNF150 TAPBP ANO6 JAK1 CALM2 SYNJ2 C3orf62 CD3G RAB5B GZMB TMIGD3 ELOVL2 ARID5A TINF2 QARS1 RGS3 CASP9 NAA80 FCHSD1 RAPGEFL1 HARS2 CPT1A PGM3 POP1 CDON SVBP ZNF655 ANKRD35 INIP RASGEF1A SNX3 TRAF3IP3 HDAC2 C6orf141 RPS24 RAB3GAP2 CLSTN3 APOOL ZNF28 RAD1 PCSK6 RAC2 CASP7 BRMS1L HCCS MRPS35 SPIB AP3S1 NPY1R AGPAT1 TMEM42 CLDN11 PEX39 XKR8 LRP11 LCN2 MTFR1 SLC20A2 FOXRED1 PML TRIM21 BTN2A2 BRICD5 GSTM4 HSPA9 IP6K2 ECRG4 TPRG1 TBC1D24 NANOS1 TBC1D10C CHKB APOBEC3G IFNLR1 PLEKHA4 SURF4 ELOC FABP7 PGAM1 OMA1 RPS27 UTP23 EIF3H THOC1 SH2D2A PPFIA3 KLK10 ATPSCKMT ZRSR2 ACTR10 SLC39A8 TUBA1B RPL11 P4HA1 SBSPON HINT3 CCDC74B BEND5 CD74 ELP1 GTF2B PROM2 CHAD PPA2 ADGRB2 ATP5F1B UBE2L6 HYI CLTA TMEM69 PSMB8 DCAF13 OSTM1 HSPA2 REEP2 HCAR1 ZNF552 STOX1 ZNF394 POFUT4 ARHGAP26 DCTPP1 OTUD6B U2AF1L4 SDHA TF PI3 IGF2R CD6 PLA2G2D SLC19A2 IL24 TARS1 MRPL49
Column: 12859_2021_4105_MOESM13_ESM.xlsx-Breast_cancer-ENSG00000004455
Caption: of prognostic genes for 17 different types of cancer types in detail (Additional file **13**)  Additional file 13. Prognostic genes of 17 cancer types

Genes (716): IK S1PR4 BIN2 ZC3H15 RINL SLC25A28 GPR143 L3MBTL2 PROB1 SDF4 TEX30 P4HA1 RFC5 BBLN HAUS7 NAMPT NCAPH2 ARRDC2 MGMT ETFB SELPLG RNF130 WNT3A LPCAT1 FADD APEX2 POLA2 DTNBP1 TMEM131L LAPTM5 PEF1 RMI2 HPS1 BDH1 HTR3A MYO1G FAM222A NRP1 C5orf46 DCPH1 SMPD3 GUCD1 GSR SUMF2 AKAP11 CAMK2N2 ELOVL1 MCM7 PPP1R10 TFDP2 MED27 IL1A KCNK15 GALNT2 FRAT1 ECI1 LRRC28 PGK1 RNASEH2A POMZP3 SSBP3 CD5 PBX4 MRPS11 FBXL19 CETN2 ATP2A3 SNRNP25 RAB11B IBTK UCP2 IGFLR1 SLFN13 PHKG2 AKR1A1 CLEC2D SLC33A2 PTMA CX3CL1 PGM3 SLC48A1 ZDHHC4 EPS15 MAP7 RAD9A CASP2 TRAPPC2 MTHFD1L FOXN1 CD6 TGFBI CAMP LSP1 HEXD RENBP ABTB2 SPATA33 HIRIP3 PRAF2 SIVA1 MOB3C DGCR6L TAF7L ABHD14B FBLIM1 RASGEF1B AKNA PAXX TLE3 ATG4D ADCY7 ASL EGLN2 WDSUB1 RIBC1 C5AR1 IDH2 ATG3 RASAL3 HTATSF1 SLC41A1 PRKACA DSG2 PFKFB4 TIMM17B ASPH TNNT3 RFX2 LAG3 IARS2 CXCL1 GET3 ALDH4A1 TFRC SCRN1 ZNF836 GPR132 ADAM9 SRSF5 IRGQ COA3 SIGIRR LYPD2 STX1A INPP5K CXCR6 ZNF101 CXCL5 TAFAZZIN COL11A1 CCL19 C1orf74 OSMR IGSF6 APOBEC3G MYO10 UBE2A CENPH MRPL40 HELLS ANKRD35 PIM2 MSMO1 ADGRG5 KIF22 TP73 CLIC4 NDUFB10 VARS1 ARMC7 MMP3 NAP1L4 NUBP1 PRR13 SLA2 FAM53B PILRA SLC2A8 CENPP PXDN TNFRSF13C RBM10 MRPL47 TRAM1 NUDT16 APLN NUP58 PIP4P2 NME4 NABP2 RASSF1 COPE SLC16A3 HAUS8 IL12RB1 DUOX1 FBXL18 SEZ6L2 FEZ1 ZNF541 RABGEF1 ZNF134 CHIT1 ULBP2 WDTC1 ZNF77 ZC3HAV1L PTTG1IP SYCE2 AGFG1 PDE5A TMEM9 CD1A APOBEC3H EAF2 FOXP3 P4HA3 SAXO6 ARMCX1 TESK2 SYNGR3 RAD50 SMAP2 LRRFIP2 ZCWPW1 LAGE3 AMDHD2 CHST7 LRCH1 PTPRM TSPAN14 ZNRF1 CD46 SRSF1 FZR1 NDUFA2 SGTA SUV39H1 ADPRM STX4 FGD3 PER1 C1QTNF1 NMRAL1 NEK11 UPP1 TMEM181 ESM1 LDHA PER3 LIF CCDC68 BLOC1S1 TCP11 CST7 PMEPA1 ZFP3 SLC25A42 MGAT2 OPN3 NMNAT3 EMX2 CHAF1B CFAP73 PRR14 SLC15A3 C1GALT1 CAVIN3 SLC60A1 SLC9D1 KEAP1 ISCU TMOD3 DCBLD1 ARHGAP26 NUS1 NDUFS7 UBL7 SAMD1 SLC39A1 RTL8A EXT1 LYPD5 SLCO3A1 CHPF E4F1 MEI1 PAOX SLC25A33 MOCS1 PLA2G2D LHX2 CLDN12 ITGA5 SEC63 DENND2D ARHGEF28 SLC35F5 GOT1 CYP4F12 PIDD1 SEMA4D PDE6B HDAC5 PCNA RNF6 BPGM MPC1 CD1C ELOF1 PIEZO1 SPRY4 SEC24A IKZF3 MPND IGSF8 ARHGAP25 SLC15A2 MAP2K2 PCP4 LOXL2 FLYWCH2 BZW1 HDAC10 NLRC5 LCMT1 APOBEC3D GPR183 RAB26 C2CD4B TIPIN CDKN2D PPP1CC GMFG CCDC71L MIMS2 GABRP SLC52A2 ANO6 ANAPC13 SLC52A1 EPM2AIP1 NUDT3 ENSA TIGIT ATF5 SLC22A3 ALDH1A1 CRADD SLC4A11 DYNLT2B CENPM EGLN1 EREG CCDC167 GLT8D2 LST1 OLFM1 WWC2 PTK2B BACE2 IL34 MICA UGCG BCAS3 CEP70 RNF168 CXCL3 ABHD12 MS4A6A MCM5 ASTE1 UBXN11 SLC68A1 FAM78A DDX39A COX5A A4GALT STAP2 SF3A2 NARF ANGPT2 PGAM1 TNFAIP6 ZNF776 KHNYN ANKRD54 HNRNPA3 SGF29 LRRC41 SNX9 INTS6L TBC1D15 SNRPA PLA1A FOXRED2 PLAAT4 C6orf120 SDS ENTREP3 IGF2R ATP5MC1 NPTXR CSF2RA LONP2 P4HA2 SH3GLB2 WHAMM SYTL3 SH3GL1 CHAF1A SLAMF6 APOBEC3B EPHX2 H2AZ2 FKBP10 ARRB2 SERPINH1 PON2 USP20 CORO7 DSE TM9SF1 ERG TFPI KLHL35 SOX21 COPA SMIM5 HSD17B10 GFPT2 SBK1 TRIOBP DBI TMC8 PAX9 DAPL1 EIF3H RALGDS APOBEC3C RAD54L CENPS ZSCAN16 PQBP1 E2F1 TBC1D10C RPA2 SIDT1 MSL2 ABR TCN2 ABL2 PPP1R16B MAP4K1 MVB12A MDM2 COQ4 ZNF18 MATN3 PINX1 LDLRAD3 INHBA SLC19A1 MTCL1 ACLY CXCL8 ETV7 TIMM29 SULT1E1 SMYD2 ERO1A CSK LATS2 POFUT4 DSN1 DDB2 NME2 C19orf38 TPRN HGS PARP6 RCC2 IQCB1 DDX49 SPC24 CDA ACKR3 RGS10 PIGX XAB2 SPRYD7 SGK1 PLOD2 CD7 SLC25A14 CD59 GLTP CDIPT FARSA ITGA3 PET100 JAK3 DLL4 CDK1 SFXN2 AP1B1 AK4 AIDA FHOD1 PIR ZDHHC9 QTRT1 PVR TRAFD1 FLT3LG SGK3 PMM1 HAUS5 LGALS9 NUP62CL SERPINE1 DYNC2I2 SLC25A5 PTP4A1 PRODH EEFSEC APOO GLG1 CXCL14 PLAAT2 MKNK1 KLHDC3 FAM50A KIF24 STC1 SPP1 BCL7C FBXO25 IL3RA TAF9B KPNA3 STAC3 ISY1 MCAM LIPM ZNF696 FKBP9 PPBP ANTXR1 RFC2 AGPAT4 NDUFB6 SLC10A3 WDR45 PLOD3 DEF6 LAMTOR4 RBM38 ARHGAP4 ASCL2 SIT1 PRSS36 RNF212 CD3E CIAO3 TAF1A PPM1M LSM7 MSRB3 INO80C IPO7 MED26 YWHAG PLAC8 STAG3 SELL RFC4 LUZP1 IL1B GGA2 SERPINF1 MMP1 FASN CXCL2 HENMT1 TNFRSF11B PTPN6 CYP4B1 ZER1 ZNF747 ZBTB48 KIRREL1 TPGS2 CD3G ASF1B HS3ST6 GSDMB AIG1 PDIA6 KCNK5 ITGB1 NDUFB7 LBP ESD SNAI3 RIBC2 ZNF688 PRPS2 ACSS1 NDUFA11 POP5 ABHD10 GJB4 CD27 AKR1C1 TNFRSF10D GAD1 CLTC HHEX GALNT3 SMU1 CHCHD6 RAMP3 ZDHHC8 CD8A CPLX1 VCAM1 EMC6 PCMT1 SNX20 CDH26 TARDBP SNAP29 FAM20C IMPDH1 AQP3 PDF EIF5AL1 KBTBD2 TRIM59 CHKB ACAP1 LMF2 NSDHL TFAP2C PIP5K1C UCK1 CD2 HDHD3 POU2AF1 RAPGEFL1 AGPAT3 TMEM201 BICDL1 NTS TMEM87B CBX7 SLC37A3 ZIC2 OTUD5 OXLD1 CCL17 ZNF266 SEC23A PDK2 CA11 RHOD HEPHL1 HAGH SEMA3A FGFR2 IKZF1 ZAP70 MTERF2 VEGFA PRRG1 FNDC3B BUB3 SLC1A4 NDUFA6 CD3D CERS4 HUS1 VAC14 ACTR3 BCL2 GPX4 PDK1 CCR7 SERINC3 SEPTIN1 TRAF3IP2 MCM3 WASHC4 PTPN12 SULF2 DERL3 ZNF589 ZNF281 VMA21 FUNDC2 HGH1 EIF3K KLHL17 UBAC1 MCM2 PLA2G6 H2BC11 EEF1E1 ACKR1 CIRBP COL4A1 SHC1 EPHB6 OFD1 MFAP3
Column: 12859_2021_4105_MOESM13_ESM.xlsx-Cervical_cancer-ENSG00000001630
Caption: of prognostic genes for 17 different types of cancer types in detail (Additional file **13**)  Additional file 13. Prognostic genes of 17 cancer types

Genes (602): USP20 ARV1 MRPS35 ESCO2 ATP5MC3 PDSS2 DR1 TMEM185B NXPE2 EXOC3L4 SLC25A46 MRPL37 PHF1 GPC1 TSPYL2 C8G KLHL27 LEPROTL1 S1PR3 LYSMD3 RHOA FAM50A RUBCN COG2 CDC25C THAP3 CCL24 ZNF552 DEPDC1B NOX1 CAPN7 SPCS1 COIL CCL22 SLC25A24 PMM2 PCGF2 LPCAT2 CCL4 HENMT1 MCPH1 TLN1 SEMA4C IDE OLFM2 PANK3 VANGL1 TRIM33 CCM2 VPS25 TXNDC12 ZFTRAF1 PHF2 OSBP TNS1 ATOH1 STK10 ST7L LCAT F2RL2 ADAMTSL4 PPP1R3E SKIC3 PI4K2A PGM2 BCAM CCNI2 ACAD8 CYB5A SLC25A5 PTPN6 CDCA2 ARFIP1 LARS2 SMARCD3 SLC10A3 DIAPH3 TAOK2 HSD3B7 CRTC2 PDCD6IP TAP1 ARHGAP26 NAT1 ACADM EGFL7 MCCC2 SERPINE1 TRIP10 ZMAT2 HIGD1A ZYG11B CCNG1 DDX20 PXDC1 ELOVL6 AGAP9 FARS2 MAPKAPK3 SIGLEC1 MTHFSD FAM3A B3GNT6 MIER1 CNOT7 INAFM1 PRKAR2A HYAL1 ARSL KRI1 ABHD8 ATG7 TMEM184A DNAJB2 NT5DC1 KIF15 SNAI1 AKR1B10 LRRC8B ALDH3B1 KCNE4 SPARCL1 PKD1 PRNP APAF1 COQ10A CXXC5 RFFL ELP2 PPM1D ORC1 HARS2 PLOD3 MIER2 CRYAB PAK1 CXCL14 FASTK EBF4 PARP6 SERPINA1 ZW10 TUBD1 GAL3ST4 HBS1L POFUT2 INTS10 VEZF1 RAB32 MAPK9 RGCC TRAF2 GALNT7 CHEK1 PYCR2 ZNF207 RORC CANX DNAJC4 GLMN EPS8L1 DHX15 GPRC5B H2BC5 COX18 TPM2 PPP1R26 RETNLB PRKD3 MOGS JDP2 CSAD REP15 SEZ6L2 PSMA5 RNF187 RBP7 KIF13B R3HCC1 ALG6 GPD1L DTWD2 ZNF792 TFPT DENND2A AMACR PLEC NRIP2 FDFT1 SHQ1 SYTL2 NAT2 H2BC21 DEPDC1 HYI TRPA1 HSF4 WBP1 ZBTB46 XPO7 CLTC SNX7 IFT57 ZNF467 PPP2R2D RRAGB GBGT1 CSNK1A1 NUP54 GAA FKBP8 TM2D2 DDX46 SHC2 LMNTD2 EPHB4 PNMA5 SELENOF CALB2 NOP14 GRSF1 THBS3 UCN TBC1D8 CAVIN1 CBX7 HOOK1 SLC39A13 MMAA PAPSS1 FOXD1 AOC3 TAMM41 PEX26 ERI1 ENO3 SMPDL3A RUNX3 PKP2 OGA RNASEH2A NEXN NPC2 DENND6A RAB3IL1 DCPH1 STAC3 SRSF1 ABCD3 PRPSAP1 ADARB1 VPS35 TBC1D10B PATL1 CD274 UBXN8 CCL11 NPEPPS MCM4 PI4K2B ARL8A HSPB1 ASB6 CEP41 KCTD13 IL18 DDX5 KCNJ8 FOXC1 ABCE1 NR1H2 ALAD NDC1 ALG1 EPHB2 HSPA9 INHBB ARHGEF17 BATF TG LRRC40 PRPF38A SACK1F CNPY3 CLCC1 BCL10 CDC27 METTL25B SLAIN2 JAK1 MMD TRAP1 UEVLD HSD17B14 IL2RB NFKB2 TMPRSS3 TUBA1C GIPC2 PLEKHG2 SCT PHF21A SLC2A3 CHD3 MSH3 STAB1 PRKAR2B ACOT11 RCHY1 UBE2D2 FAHD1 GSPT1 POC1A FEM1C CLK2 G0S2 TWF1 GNAI3 CSNK1G3 CTTNBP2NL PAQR6 CLCA4 VAMP1 STX18 ETF1 WWC3 UQCRFS1 RBM3 CLINT1 RHOG GFI1 GOLGA2 CLCA1 VSIG4 DNAJC17 SRSF3 ZBTB7C ZNF644 ADAP2 AP3B1 RFC1 NOL11 PEX7 AIP DNAJB12 AP5M1 METTL27 PLPPR2 SCGB2A1 AGGF1 CD81 ASRGL1 DAPK1 CRACR2B IDUA DDX52 GPR137B LRRC59 HOMER3 HSD17B4 PABPC1L DDB1 KIF2A TIGD2 NGLY1 OMA1 DSG2 CUL9 COX11 ENO2 UGT2B7 COMP FAM219B STK25 RAB11FIP4 RNFT1 ZNF385A HEPACAM2 PDE12 CHAF1B ACTG1 AGPAT5 NUDCD2 FES DPP7 ATP8B1 CLASRP BIRC3 PTGES HSPA1A ACAT2 NR1D1 ELP3 SIPA1 RPUSD4 TNFRSF25 DEFA5 KIF9 WNT5A SERPING1 ZNF653 PPA2 GDE1 GAS1 COPS4 ZDHHC3 ABHD18 ATG4C SHANK3 C1orf35 ENDOV HOXD13 CCRL2 BRIP1 NFATC4 CDS1 CTNNB1 LRCH4 RETREG2 PPP1R18 SMARCC1 TBC1D12 UBTD2 ANKRD39 KRTAP5-1 AKAP8L LMBR1L DNAH1 MEGF6 SORT1 PTOV1 PSMD12 TSC22D4 MRPS7 MBD2 GPRIN3 NUMBL UBP1 OXSM BMP2K SSX2IP KCTD9 RHBDD2 TMEM61 ADAP1 DENND6B FAM167B SOX13 DHX40 SPAG4 KPNA2 PARS2 HMGXB4 SCP2 PSD3 FAR1 CCNJL CCDC47 FZD3 GATAD2B AFAP1L1 CFAP263 CDKN1B PLK4 TOR4A NR2C2AP NPDC1 CDC42SE2 CLK3 SEC23A TLX1 DIO2 GBP5 ADAMTSL2 SLC39A8 CPT2 CRY2 TTC12 TCF20 EIF4A3 FCHSD2 TMEM88 PBXIP1 MFNG ABHD5 YTHDC2 CD48 BCL7A F2RL1 UBTD1 TNNT1 UTP18 ITGA5 ANGPTL4 TAF1B KCTD7 LCORL LIMK1 AADAT CD24 HLA-DRA STT3B TIGD6 HDAC3 USP53 FAM135A KDM1B AHCYL1 DCP1A HOXD9 ABHD6 PALB2 NEK4 SUCLG2 METAP1 UGT2A3 MED13 IGFBP3 DDAH1 ZFYVE27 FOLR2 GDI1 GPSM1 FLOT1 FSTL3 FBXO7 KDM4B CLDN23 PTPN14 EID2 HSPA8 GBP1 TOM1L1 PHKG2 PKN2 SPINK4 PLIN4 TMEM106A UNC13B DNAJC16 SCAF1 TUT1 SPOCK1 TPBG BCLAF1 ADSL MARCHF2 THUMPD1 PCSK5 BBLN NCBP1 LZTS2 PRELP EHF GSR PHKB SLC39A14 MTNAP1 CXCL13 TIMP1 NEK8 SHLD2 REXO2 AMH GFPT1 RBM7 GPSM2 RNF32 CASP6 ABCA7 DVL3 KIAA1143 FLNA FIG4 OAZ2 ANO10 CTSD ACTR8 DIPK1B GRPEL2 PRKRIP1 SLC4A4 TEX2 DEF6 FOCAD ARHGAP4 HSH2D SF3A2 DLAT MRPL19 MTUS1 ATG4B AGAP3 POMGNT2 HMGCL CSTF3 PIGN SRP72 UBE2Z ERLIN2 IPO11 MANEA
Column: 12859_2021_4105_MOESM13_ESM.xlsx-Colorectal_cancer-ENSG00000004487
Caption: of prognostic genes for 17 different types of cancer types in detail (Additional file **13**)  Additional file 13. Prognostic genes of 17 cancer types

Genes (1625): STAT2 CLDN6 SYT11 GTF3C2 SRPX NANS IFT20 TRAM2 MXD1 ARSD MYO5C SPHK2 KCNRG GPSM3 SACK1D UBE2J1 ZDHHC1 EIF2S2 CD37 CMTR1 NOL4L TOPBP1 GCFC2 SIGIRR CD247 VGF ZNG1B MB21D2 GAL SHQ1 ZDHHC23 PPIB ACADS TMEM132A APBA3 RIN1 ELMO2 PADI3 GLE1 FBXO27 ASTE1 TCEAL5 COL9A2 ZNF414 RECQL5 PPFIBP1 PTGER1 SCAMP4 GGCX SLC15A2 PELI1 GNA15 SIL1 FBXL8 UGCG FXR1 LRRC18 SREBF1 CHRAC1 GPR68 ZNF566 MRAS PXDC1 SELENOK POC1B SLC12A2 CBY1 TRNAU1AP OSCP1 SPATA18 PIERCE2 KLK11 HES4 SLAIN2 SLC4A1AP PALMD SENP5 MCF2L FSTL3 RASGEF1A RIC8A SPDEF GCNT3 MIOS ATAD2 NRTN YWHAQ ASPNAT SYTL1 ATP5F1D PAX2 CYFIP2 SEC16A TNK2 BORCS6 SLC38A1 TMEM41A GNB5 TTI1 ABHD17A PTBP2 COP1 SORBS2 C22orf15 NECAB3 E2F1 KCNH2 CFAP68 PDZRN3 SIAE RAD51AP1 PIERCE1 BNIP2 CDK20 LIPH SAXO4 NCS1 THOP1 RNF223 SAMD4B HSPD1 CDK2AP2 EAF2 LIN7B ACOX3 GEMIN5 WDR70 ANKRD27 DOK7 CYB561 PLSCR4 CD96 SLC25A12 ZNF706 CNNM4 TRAPPC2L MGAT4A ATP11B FYTTD1 PAX8 BRIX1 PRKAA2 LGALS1 CRABP2 SPRYD4 NAGLU LRRC8D IDE PDLIM1 CFAP298 CYTIP TSNAXIP1 ALDH18A1 TLE2 SPAG8 RAB11FIP3 GSK3A RAB3A PIAS4 SPIRE1 MFN1 DNAAF1 SLC39A3 PANX1 EPB41 FAM167A MED29 CGREF1 SLC35D1 GZMH SH2D3C CCDC149 MTHFD1L PHB2 TULP3 NMU YWHAZ CACNA2D2 ANAPC4 HSPA1L CLDN16 CYBA TLE5 TIRAP SYCE2 PLA2G2D GID8 DDX18 KIF23 SEPTIN1 SLC25A19 MSX1 VGLL1 MYORG IL32 SAMM50 USP21 THBS3 IL20RA UQCRQ TNFRSF18 ZSWIM3 TMEM50A TTC31 KPNA1 AK7 TXNDC11 SLC43A1 BUB1 IRF2BPL NCAPG2 PPP3R1 COQ4 ALS2CL PTX3 PDLIM7 GLS AURKA SUMO2 MRPL23 STPG1 MRGBP PPAT POLRMT LMLN ACTRT3 ABHD16A PSAT1 VPS53 ANLN ITGAE HSBP1 ERICH2 TPX2 TTC38 TTC23 DHDH PLLP SHISA8 VLDLR NCCRP1 GDPD5 NFE2L1 NUP188 MIX23 DERL1 BAK1 SPG7 ENTREP1 ORMDL2 SIM2 TUBB4B TYK2 TFPI2 NOP53 HROB PXDN SUMO3 HOXA4 CARS2 NDUFA6 SSC4D NPR1 ARL4C S100A1 GOLGA7 ANG ZBTB11 RASAL1 INAVA NR2F6 NUAK2 APBB2 ALDH2 TNPO2 LRPPRC CERK NAA50 PRELID3A OGT ALAD THRB HSF1 TFF3 MAN2B2 CDC25B SH3BP2 RAB6B SSNA1 CDYL2 GON4L RABL6 CAPN5 ABI3 PKHD1L1 STK11 SNX12 SLC45A3 MAP3K3 RPL13 ZNF837 GIMAP4 PLAU MUC15 ZNF77 SRARP KATNB1 ASAP3 CCDC92 SRA1 UNC13D PRUNE1 TOM1 GPAT4 XPO4 PKP4 DKC1 AAMP NAGK MTA3 PHF19 KLK5 GNAZ FBXO46 DHRS7B ZNF790 KLHDC3 ARSA PTPN3 NTAQ1 FBXO17 AP3M2 AGO2 GFOD1 DAGLA TIMM13 STXBP2 SMPD4 ERBB2 OPA1 PGRMC2 NOP10 NPTX2 C1orf53 ZNF736 SPMIP6 DIAPH2 TMEM259 PMM1 PRCC CIMAP1B ARHGEF3 CBLN3 FAM149A PEX11G SCGB2A2 CCDC40 PEMT KCTD11 VPS39 CRTAC1 C6orf52 DNAJC25 ZSWIM7 CD6 COMP LBX2 ID3 EPB41L1 PLIN5 ACSL5 SPC25 PAM TNIP1 NXNL2 UBE2D2 USP39 GPER1 TRADD SST CROCC LMO1 GHDC FZR1 SOX17 TMEM185B TNNT1 FBXO41 TSC22D3 POLQ CD27 ANXA5 DNAAF8 ARFGAP3 CCDC125 NONO LY6G5C LCP2 FBLN2 GZMA CHID1 PRKACA COASY AMOTL2 SAR1B KLC3 WDR31 TMEM144 DPM3 SERINC2 STAC2 CALM2 TMED4 AKT2 SEMA6C IGSF3 PRR11 MRM3 NLRX1 MBD5 ACAA2 TNFSF12 BCAS4 TNK1 ZG16B P4HTM TCTN1 WAS YY1 CCNO PRMT6 TSPAN2 TSC22D2 LRRC8B CCDC88A C22orf39 PRKCI SEMA4F ABHD14B PDCD1 PRKAB1 CDKN2B G6PC3 NUCLEOLIN TTK CYRIB EYA2 MYDGF GLIS2 ARL4D BFSP1 PSTPIP1 PCSK4 EPHB2 SENP2 TRAF3IP2 SNX4 MPP2 NPDC1 GPCPD1 SPCS3 CIP2A KLK6 DRAM1 ELOVL3 SLC22A23 GTF2IRD1 SLC37A1 ARHGAP9 PPP1R21 INPP4A SMDT1 RHBDD3 SAT1 CRAT VCP DGKE CDPF1 NKAIN4 ZNF346 SLC38A9 SPRED1 RMND5A TDRP MON1B CST7 WIPI2 NPTXR UNC5A SCGB2A1 VMP1 MZB1 DYNLRB2 PHKA1 CSE1L TTC8 SGSM3 CFAP57 RAB32 PLCXD1 RRBP1 PDIA5 MARK2 GALNT6 LSM7 GPX4 PFN2 PRR15 SLC25A35 INPP5K PDSS1 APCDD1 TMEM101 SACK1A VPS28 ZNF644 TESMIN RETREG3 MGST2 B4GALT1 SHROOM4 LRRC46 ESR1 DIP2C GLDC MIER2 ELAPOR1 SERPINA11 MLEC COG7 SLCO3A1 SRR MFSD12 RNF114 GRB7 ATPAF2 CEBPG RAB7A MARCHF9 ERMN RBPJ FBN3 AGO3 SRSF2 NR3C1 CFAP263 ZNF714 SCGB1D2 RSPO4 PAGE2B CTBP1 NUCKS1 TEKT4 HLA-DPB1 CREB3L4 FXYD6 GINS4 MLLT11 RDH11 IFT27 CCDC159 GNPTAB UBXN10 LRP12 ERICH3 NHP2 MADD KHK COMT PAPSS1 MDH1 SERTAD2 DPM2 LASP1 USP36 PRMT7 KIF3C RIGI TSPAN7 RNF213 RET DNMT3B MAFG CXCR6 MACIR ATL2 EXOSC2 CD3E POU3F3 PLSCR1 TMEM14B PSMD13 CEBPZ SIRT2 ITGB1BP1 DHRS2 EIF3I MMP9 CERS6 DUSP9 RAC3 TLCD3A SLC26A2 PSMD8 SNORC MBNL3 CENPA PLEKHM1 MED18 HPDL PLXNA4 MFNG ISG20L2 RPL39L NIFK OSER1 USP11 BNIPL FMR1 SIT1 DCAF12L1 CD4 RIBC1 TMEM59L ANO10 AUNIP ZNF557 PITPNA CLDN1 SSR4 ASPM TCF25 SMAD7 TMEM250 SNRNP27 EFNB1 KLK7 TCFL5 GREB1 TMEM237 LZTS3 MFSD11 IGF1 BCAM DNAAF4 ZNF688 BDH2 PHGDH STK16 XAB2 GALNT10 FN3K CENPO MROH1 SLC6A9 GMDS ANKRD22 CYP4V2 BBOX1 BBS4 SLC47A1 NOTCH3 UPK1B XPO5 GORASP1 TTLL10 HSDL2 NKIRAS1 DYNLT4 ELAPOR2 MACC1 CFAP418 ZBTB7A CLEC11A DLC1 LPXN DEGS1 GPC1 TTC21A COL23A1 PLA2G4A PWWP3A FNDC4 EHMT1 BMP7 TMCO4 SEC61A1 MBOAT2 PSMB8 STAT6 BCL2L15 IL1RN EEF1A2 ACTL8 NEIL3 TXN CXCR3 ITGAL RARG MOB3A NUDT9 CSF3 ST7L TRIO SLC5A1 AMBP GIMAP6 TRIM29 MTX2 SLAMF6 DHX35 CFAP276 DDB2 DALRD3 SLC29A2 APOBEC3D TEAD3 PIK3R3 RPS28 SFMBT1 RNF44 CABLES2 POLR3GL MRS2 TOX2 ZNF181 AHDC1 MEPCE YPEL1 TPT1 CCDC160 SASH3 PRIM2 RMP64 LRRN2 DLK1 COG5 ZKSCAN8 DPP9 CLCN4 LCK HLA-DMB NAA60 ARX FARSA HEATR6 ATP7B PABIR2 ASB1 DERL2 OBSCN LDLRAD1 CFAP65 FBXL16 DACT2 ATXN7L2 TXNRD3 DYNC1I1 DNMBP RABL2B BCL2L1 KCNJ12 CCDC170 NUAK1 ZHX1 IL2RG ZNF683 INTS9 MAB21L4 OCIAD2 INTS10 ABCC4 DMBX1 LSM8 FBP1 BTBD19 DGLUCY AIFM2 ZNF707 KCNK6 BBOF1 SASH1 SND1 C19orf47 C19orf18 TNFRSF1A CADM1 ING1 TENT5C SERF2 ATF5 SEC61B MLPH PRIMA1 ZNF461 FAM174B MDM2 SLC22A5 ASXL1 ZFAND5 ANXA2 C1orf115 TOMM40L CCL22 CDCA5 TTC9 DRC3 FNDC1 MYBL2 GAL3ST3 SLC26A11 HOXB5 PODN CD52 C4BPA SERPINA4 ASNS CORO1B AKAP17A DOHH CEACAM21 ADAMTS8 JHY CITED4 NMRK1 IRAK4 ESPL1 ZNF623 SLC66A1 GLYATL2 PDRG1 NHERF2 ZNF799 CCDC85C PGR GPR153 TKFC SACS GADD45G STARD7 ASB2 ARHGAP26 CIAO1 NME5 ITPK1 FAM110B LRP8 ARHGAP17 YWHAB C9orf152 TTPAL DNAH9 LRIG2 PRSS3 SERPINA6 BATF EFNB3 HOXA7 NAA25 EIF2AK2 SQOR CD8A TICAM1 PALM3 ACY3 BMPR1B MARS2 STX18 HEXIM2 SIMC1 POGZ CEP72 TPGS1 MAP1LC3C ANXA1 CALB1 HIC2 NTS NHLRC1 LRATD2 CXCL13 FAM168A KLF12 VWA3A ERFE CLDN9 UBE2S STON2 SPDYE3 DENND6B GDAP1 FBXW4 RAB10 CMPK2 PHLDA3 SAMD12 STAP2 TDRD3 L3MBTL2 BBS12 PRSS1 CENPQ ELAC2 OXSM MAPKBP1 FSD1 SUSD4 EIF1AD ERLN SRD5A1 SAT2 RBM28 KIAA0930 SEC11A UQCR11 CIMIP2B EIF4EBP1 CABIN1 LRRC4 CXXC5 SEPTIN3 FAAH ADGRL2 MAP7D3 ZFYVE19 CYB5D2 STXBP1 PARVA CPM PLIN4 ECE2 CACTIN FDXACB1 TRIT1 PRR5 ADCY4 TUFT1 DMRT3 SHH PSD3 TLR4 YWHAE ADRA1B CCNE1 SCRN1 PARVG CD38 PEDS1 DMBT1 TBC1D23 MSH6 CD5 ABCA7 HDAC10 VMAC GGA3 TPMT ZAP70 LMO7 MECP2 CHP1 CYB5R1 CNGA4 EXPH5 TMEM65 P2RX4 PPP1R26 JPT2 ZHX3 FICD FAM120A TEP1 NDUFC1 AGPAT1 C11orf16 SGTA APBB1IP TNIP2 GPN1 RUNDC1 KLHL22 ACAA1 BLCAP ZC3H8 CFAP251 CKS1B SLC6A12 DMAC1 CRYBG2 TRABD GBP5 SRPRA FGD1 ASAP1 ZNF85 SYT13 LFNG EDN2 HERC5 RUBCNL IFI44L CCT7 CWH43 ANAPC1 CHD3 RNF183 PBX2 GZMM ADRA2A FAM131A SPAG4 GALNT18 TAOK2 PNO1 HOXB6 CIRSR GARS1 BSG ANKRD54 NCMAP GEN1 B3GNT8 CFAP77 IHH FOXP4 SLC25A23 ADA ITM2C PHF7 CORO7 ZNF652 C5orf34 CD74 LRRC26 CCDC134 POF1B NXPH4 TRPM2 HDGF ZNF345 CRB3 SDF2L1 KLRB1 SOWAHC CTSW LPCAT2 IGSF6 TAPT1 CDKAL1 MED11 SUCLG1 PPT2 KIF7 LMO3 RASGRF1 FZD10 HMGA1 STK32C S1PR4 VIM EFEMP1 SAMD9 SERPIND1 FAM107A PCMT1 AIG1 ARL2 ERI3 CILP2 PIM1 DRC4 DROSHA PRELID3B UFM1 ZNF608 WBP1L ARHGAP29 AKAP19 VSTM2L DNAJC3 TICRR TSKU MRPL47 GPX1 TRIP13 MED16 MAIP1 U2SURP ATP1B3 C8orf76 ELOVL7 BARX1 CTSH RANGRF KPNA4 MMD OSTC RB1CC1 DLGAP4 RTF2 TCF7L1 ZNF696 SYCE1L APOBR SERPINA5 FUNDC2 FAM90A1 ATOSA CABCOCO1 CFAP157 DNAJC10 SLC38A7 AMMECR1L PFKM LGALS7B GPRIN2 TEKT1 USP20 FAM161A GTPBP4 CIRBP LZTS1 RERG C2orf68 RPS6 LAGE3 VEGFA TMCC3 TNFRSF14 BEX2 RPS6KA1 DDX27 EMC7 NDST1 MED15 GOLM1 ZNF653 DLX3 ANAPC2 COA7 RASAL3 FPGS MRPS22 DPCD CALCB GMPS FAM216B LSP1 SLC6A6 CGNL1 SPN NELFCD TLCD5 YBX2 GGH ACAP1 MRAP2 DAPK3 FUCA1 GRPEL2 RAB3GAP1 MTFR2 C19orf25 DOK5 ASS1 DESI1 METTL8 DDOST MTCH1 MAP3K13 URI1 MAP2 TMEM39B DEPDC1B IL4R DLGAP5 POLR3C NOG SLC9A7 ALG12 TMEM219 STOML3 MSH2 TUBB2B FDXR VASN MX2 PLIN3 MRPL15 DLL3 CXCL9 WDCP FGFR3 ZC3HC1 TMEM167B PPP1R1A CD8B PRTFDC1 AEN YPEL2 PRNP NFKBIL1 MAST1 HACL2 RAB2A CRYL1 HS3ST1 CMSS1 MTFR1L RGS10 ERP29 OSTF1 KDM4B FBXO36 MCAT HTR3A HLA-A KIF1A CIB2 EXO1 SLC35E3 MORN5 ADCYAP1R1 CARD10 MAL NKG7 IGFALS NWD1 CTLA4 FKBP11 TGS1 MLF1 SNTA1 DGAT2 CEACAM1 APOBEC3G TDRKH AP1M2 ZNF764 SAFB2 TMEM62 CHD7 TP53 RPL34 AKIP1 IL2RB HGD MESD SIX1 TIMM8A LIX1 ZRSR2 C11orf71 DHCR24 CKMT1B STX1A SLC16A1 PCDHB3 PSME4 MYO1E COA3 GCNT1 WFS1 CYSTM1 GZMB TRO GALK2 GPR108 HMOX2 CRABP1 CCNA2 NHS WNT7A CTNNBIP1 CTDP1 PLP2 TMPRSS2 PTK2 E2F6 SELENON ZNF302 DOK1 DIO2 B4GALNT3 UCHL1 TMEM268 ZNF79 PLPP5 STAT5B IGFBP5 MBD3 MPND CREB3L1 MAT2A STAMBP CD3D ATP2C2 PNMT RIIAD1 PCSK1N HYOU1 MPG PPP6R2 ALG2 CRELD2 TRIM46 PZP L1CAM NFIC MSX2 ASAP2 ARL1 ATP5IF1 BTNL9 NCLN NPY TBC1D30 ARMH1 GLT8D1 CORO1A HNRNPUL1 NAAA RAD51D SIRT3 PALS2 VAMP2 BIN2 MARCHF2 IGSF1 ARMC1 ENKD1 TAF2 PDCD10 ADCY9 SEC23B HEXA DDIT4L KRT7 NCAPG SPON2 FAM53C GAD1 KLK8 CAPS MAGEH1 TRIM3 DNAJC22 RFX2 SH3GL1 SALL1 C2CD2L PLA2G10 HLA-DRB5 DOT1L TSN NAXD TUBB4A SLC25A43 SLC25A32 PRKCE NIF3L1 DOCK5 TGFBI IDNK PAIP2B PPFIA3 RAB29 AKR1A1 BRIP1 HIF3A ZNF69 ENDOG DCAKD SNX24 RPS27L PLPP2 ZNRF2 RPP40 RNF182 MLKL MKNK2 SFTPB DPY19L4 HLA-DMA CFAP184 KCNIP3 GTF2F1 PTPN7 MVD PIGR ZC3H12A C6orf141 SMPD3 UBXN6 CFAP119 LEF1 USP32 DRG2 SIRT6 ADAMTSL4 PRKDC TBC1D22B ANKLE1 AK2 OTUD1 ARFIP2 ORC3 HMG20B ZNF512 TM9SF4 SELENOS DEF6 NFAM1 TNFAIP1 IGSF9 NOL10 GNLY POLB ACAT2 IQCE PTPA R3HDM4 FOXA2 ENHO ORC4 PTPN6 ACAD9 RAB6A IZUMO4 HPS1 HSCB PRR5L UBXN11 KCTD1 NDUFA11 AKAP12 LPIN3 SPATA2 MOCS3 PNPT1 PEG10 TP73 RTL8A BPIFB2 FERMT3 SALL2 PIDD1 SNRPB2 IRAG1 TRPM4 IMMT IL17RC CST3 PHF11 DLGAP3 TFAM SUPT7L CCR5 WDR38 TMED6 CFAP161 ESRP1 ADPRM CISH PDIA3 RAPGEF5 CD7 NIT2 TEX261 ADH5 FBXW5 HOXA6 RSAD2 CSK IFT38 GGT7 SRD5A3 CTSV TMEM63A FANK1 TYMP DNMT3A PCIF1 SLC30A6 LYRM1 ARMC8 SPIN3 BBC3 VMA12 CPVL POLR2G RAE1 NR1H3 EXD3 RBP4 PNMA3 BRME1 IGFBP4 FKBP4 ACP2 TTLL1 PLA2G4F PDCD5 CHODL CTDNEP1 CIB1 MARK4 MAL2 DTWD1 SMIM14 SMC4 SPDL1 CFAP73 FBLN1 SSBP3 FAM181B RSRC1 WIZ PRF1 TUBG1 SFN SUMF2 PIP5K1C ENTREP3 APLP1 FOLH1 ASRGL1 HOXA5 AFG3L2 STON1 LRFN1 LRRC51 SPA17 SPACA9 ARHGAP45 MCM4 CDKN1A IGF2BP2 SLCO2A1 CCDC142 PNOC CLIP2 CSNK1D LRRC56 RARA AKNA RNF144A PPP2R3A GMEB1 AMPD3 RANBP3 OVOL1 EEF1AKMT1 FAAP24 ADAM28 INO80C TMEM229B ZNF532 CHCHD7 GPR173 STT3A GOLGA1 POLR1B NOP56 MRPS5 TBC1D31 DRC7 RILPL2 SCEL MTHFD2 ZBTB18 TARS1 SMG5 OSGIN1 FOXO6 MAFB ANO1 CDKN2A DNAJC8 DUSP6 GMPPB TCTN3 APOBEC4 TTC12 FOXP3 HOXB9 DIAPH3 B3GALT5 IER5 WDR43 BEX3 OVGP1 PLCB4 TMEM107 NAXE TJP3 TPST2 CACNB1 TP53RK HAUS5 DYNC2I2 SNRNP200 PAFAH2 SIRPG REEP5 TOB2 TMTC1 CALCA CYGB NUCB2 CASP3 PLEKHH1 FANCE LPCAT1 GPATCH1 EEF2 STK3 RTL8C LTB BCORL1 SRSF12 CD47 TGFBR3 TFF1 UST
Column: 12859_2021_4105_MOESM13_ESM.xlsx-Endometrial_Cancer-ENSG00000000460
Caption: of prognostic genes for 17 different types of cancer types in detail (Additional file **13**)  Additional file 13. Prognostic genes of 17 cancer types

Genes (267): ACHE NME1-NME2 PHGDH ERLIN2 ATP6AP1 HPCAL1 SARS1 DENND2A GLUD1 SLC6A6 LITAF TXNDC11 FBXO17 ZDHHC24 VGF EFCAB7 EPHX4 MT1H RPP25 RRAGB SCHIP1 VSNL1 GALNT11 ZKSCAN3 CTF1 AEBP1 SLC39A10 MICAL2 FXYD1 PATZ1 ZDHHC18 TAFA3 HS3ST2 LOXL2 NEUROD1 ZNF274 SIMC1 CDYL EPS8L2 RASSF7 PRNP AP3S1 PDIA4 ZNF322 RCOR3 FAM110C LOC730098 IFI44L CEPT1 SLC46A1 DBNL MYLK2 SAMD13 CNPY4 SH3BP2 DEAF1 ARHGAP12 CA14 STAC2 RGS4 ISG20 OBSL1 ZNF639 COL5A1 MSC RPE65 FN3KRP SLC16A11 CYGB CCDC74A CTSL POLDIP3 SEMA4F FNDC3B SIL1 CMYA5 LOXL4 ETNK2 ZNF420 ZNF253 ENO1 ADAM15 JHY HPS1 MXRA5 MTHFD2 OPN3 ANKH SARDH ZNF821 PTPRU EID3 MTHFS RBBP4 APCDD1 ALPL MANBA SMAGP SEZ6L2 ITPKA SLC9A1 PRPH CD81 TNFSF13 MSTN SEPTIN2 WFDC2 MIER1 STEAP2 CEP57 COL22A1 POR ADRA1B SLC9A7 ULBP2 B4GALT7 CUX1 RARRES2 SLC10A3 FHL5 OLFM1 NTAN1 PABPC1 CARD19 NMB DYNLT3 TAX1BP3 CLEC18B BCL3 REEP2 FOSL1 NNAT FLNC SSC4D DTX2 G0S2 AHNAK2 PDGFA NACAD CLCF1 TCAF2 ZNF618 ASNSD1 PXN GRN TSPAN4 CRELD1 SPAG4 RABGEF1 PGBD5 EPHB6 MGAT4B TSPAN13 CNIH2 AGFG1 SLC2A6 ZFP1 MAP2K1 PRSS12 MAP3K6 LRRC61 SDC1 PNPLA4 MOB2 BACE2 TBPL1 ABCA5 CAMKMT QPRT PLK2 KDELR2 FKBP9 SPSB4 RPL39L ZNF708 GDI2 NSUN5 UBXN10 ZFP37 SLC35C1 DMTN LOXL1 DNAJC30 BET1 FAM174A RNF175 C11orf24 COL27A1 ETNPPL FOXN2 NXPH4 SHISA6 HGSNAT HOXB2 CABCOCO1 RFTN2 GNS ME1 NAGLU GJB2 RARRES1 PODNL1 EN2 SOX21 MED10 NSUN4 THY1 IL4I1 RGS14 ZBTB6 SLC19A2 CEND1 SLC12A5 ARHGEF7 PLAAT5 B3GAT3 SPMIP4 PTPRN2 IMPDH1 FAHD2B BIRC3 TOLLIP STC1 EMP2 RRAS GOLT1A MFN1 VILL H2AC25 SNX10 GHDC ABCB9 PTPRN SMPD1 PCDHGB2 SMAD9 RAB3D EDN3 SLC67A2 GPC5 NRP1 SHLD2 COL16A1 ARMC10 CHI3L2 MARS2 ADAMTSL4 LGR6 SYT5 LSP1 MDK PRICKLE1 STARD7 KHNYN PAK1 SERGEF KCNN4 IGFBP6 KPNA3 SLC47A2 EIF4H PDZK1IP1 BET1L CCM2 TBL1XR1 SUPT3H PCSK1
Column: 12859_2021_4105_MOESM13_ESM.xlsx-Glioma-ENSG00000005486
Caption: of prognostic genes for 17 different types of cancer types in detail (Additional file **13**)  Additional file 13. Prognostic genes of 17 cancer types

Paper: PMC8025515 (part 1 of 4)
